Paper: PMC11217899
Source: Rummagene, which extracts columns of genes from supplementary tables. Genes are given as human symbols even where the study used another organism, and not in the table's order.

Column: JEM_20232167_TableS1.docx-0-Probe
Genes (13): CARD8, CASP1, CXCL10, CXCL11, CXCL9, GAPDH, HPRT1, IFI27, IFI44L, IFIT1, IL6, ISG15, RSAD2

Column: JEM_20232167_TableS2.docx-0-Gene
Genes (16): BAK1, BAX, CXCL8, DDIT3, GAPDH, HPRT1, IFI27, IFI44L, IFIT1, IFITM1, ISG15, OAS1, PPP1R15A, RSAD2, STING1, TNF
